Paper: PMC10752471
Gene lists read by software from the paper's tables and supplementary files (Rummagene). Names were converted to human gene symbols, whatever the organism studied; row order is not kept.

Column: cm9-136-2974-s005.xlsx-Sheet1-Unnamed_2
Caption: SUPPLEMENTARY MATERIAL
Genes (5): CD37 COL5A3 FABP4 FAP ADIPOQ

Column: cm9-136-2974-s002.xlsx-工作表1-Table_S2_The_up_and_down-regulated_DEGs_of_GSE137237_datasets_logFC_1_P_Value_0_05
Caption: SUPPLEMENTARY MATERIAL
Genes (1002): CFAP161 HTR1E ZNF679 MAPK11 TMEM158 ESAM SPANXD SLC35G3 DNAH10 HTR2A ROPN1L SLC43A1 UGT1A8 ADORA2B HTRA3 FHIP1A FAP ANKRD45 ANKRD18A ABCD2 WDR81 ATP6V1C2 DSG2 CFAP20DC REN RCN3 C11orf98 P2RY12 SORBS3 DSC1 KRT36 MRGPRF TIMP3 ARG2 IGF1 AQP7 GPR68 FHDC1 PFKFB4 DNAH17 RASGRF1 LMOD1 PDLIM7 PPIAL4G CCR7 ZBBX EMCN MYCL PLA1A MARVELD1 MTTP ABI3 MEIS3 CFAP70 FLT3LG RASL12 MICAL1 PGF TMEM200B EFCAB12 KRTAP5-7 FBLN1 PMP22 COL8A1 DES FAIM CSDC2 VEPH1 TREM1 ADAMTS2 PLA2G5 GOLGA8K MFAP2 CD164L2 C2orf72 ASB2 CLDN5 THY1 PLA2G4C P4HA3 SHANK2 SYNC GSTA1 ADAMTSL1 CD37 PRKG1 PCDHGB1 FBXL16 RAB3C SDE2 ENG SMPD1 COL1A1 AXDND1 CAPSL TRMT10A CREB3L1 HIC1 UBE2QL1 CFAP47 RAMP3 STAT4 CAMK2A COL5A2 MAP1A GNB3 ZNF273 MEIG1 MED12L CFAP99 CNNM4 CEACAM8 MXRA8 IQCH OR2A7 PROCR YOD1 CFAP61 NMUR2 EML6 F2RL3 ARL14 ZNF521 LY96 NNMT OXT SLC16A6 EPPIN ANKRD18B MFNG C1R DHH JAM3 CNR2 KANK3 C1QB CADPS VWA3B PRRX1 TMEM255B DPT ENTPD8 COPZ2 SSX5 SPTB FREM2 CFAP52 CCDC15 FOXN1 MYH1 PLVAP TNS2 GRK5 PLAU LILRB5 GZMM MSMP INKA1 HYDIN ESRP2 SUGCT TMEM273 KLF2 ELAVL4 OTX2 CFAP96 HIVEP1 LIMA1 PCOLCE GRHL1 AQP1 PRPH HOXD12 BLK TMIGD2 ITIH3 AOC3 GATA5 EFEMP1 PTH1R GIMAP1 CBR3 ALG1L2 TRIM51 ART4 CBFA2T3 DEPP1 MB ID3 PCDHA2 ALDH1B1 PRSS16 C12orf56 IGFBP4 JAM2 SPATA9 ALDH1A2 MGP ESYT3 TIE1 CFAP206 ALDH2 SMTN METTL21C PPFIA4 RAMP2 MFAP4 DCST1 PRG2 TMPPE FBXL13 MS4A1 NCOR2 ARSI SH3RF2 P3H3 OXER1 RSPH1 DLX4 RNF223 ALG10B CYP4X1 CD79B PKP2 ICAM5 CD1E APOD B4GALNT2 CKMT1B TMEM204 MBD3L1 RNF186 LRRC31 TCL1A ACTG2 BNIPL CYGB SOAT2 HRC KCNK6 ITGBL1 SLITRK6 CTSK CPT1C C1QA HHIPL1 HOMER2 FHL5 ENOX1 AEBP1 PDE1B FOXS1 SCT DNAH11 EHD2 SERPINB5 CYB5D1 CIMIP5 TSPAN8 PLAC9 CYLC2 DEFB135 ARL13B IL2 PLA2G4F APLN STOX1 CD3E LSAMP SCGB1C2 CCL11 NCCRP1 LRTM1 EIF2AK3 JAML KCNJ8 SLC25A52 LYZL2 RGS16 RHCE ARHGAP15 ITGA11 CCDC69 LMCD1 HSPB6 KCNE4 CPPED1 FSTL3 ASPA CA9 FOLR2 ZNF184 ZNF385D LRRC32 ROBO4 ZFHX3 OTOA TRIM43B JPH1 FABP4 GYPE IFFO1 ULBP1 CCL19 TCP11 CXCL12 IPMK PCDHGA1 ACKR1 SPMIP6 TTC16 AQP6 HOXA3 PCBP3 SPATA32 GPR160 CIDEC CDH12 TMEM119 ENPP1 MS4A3 GNG11 WFDC8 PODN SV2B PDLIM3 SSC5D IL17RB COMP SPON2 FNDC1 AGBL4 POPDC3 CCDC80 APOBEC4 ARHGEF6 TEKT2 TFCP2L1 LOXL1 ZNF497 GSDMC DMBT1 LYL1 CPN1 C1S HES5 TLCD4-RWDD3 TSPAN18 SCGB3A2 COL5A1 ERVMER34-1 INMT ANKRD36C NKX1-2 FAM221A TMEM40 SQLE STAR CFAP45 COL11A1 INSM2 PLN HOATZ A2ML1 TRAF3IP3 ATP2A3 ARHGAP10 CALHM5 CXCL3 USHBP1 JADE3 KCNMB1 CGB8 SRL TMEM176A RHD ALK EGFL7 C11orf16 ADAM33 EPB41L4B ABCA4 P2RX2 TMEM176B FSTL4 FBXO47 GPRC6A THBS2 ZNF440 CYP3A43 TUBB6 PHYHIP SPATA25 NBL1 TOB1 RASEF VSIG8 CORO6 VEGFA ETV3 ANGPTL2 TTLL10 SPATA18 LGR5 FADS6 GREM1 NALCN MS4A7 TRPV2 LIMS2 ACTA2 SMCO2 TNR HSPB7 WNT8B VWF FAM3D MOXD1 ADGRA2 MICAL2 SEL1L2 LGALS7 NKX3-2 PLEKHO1 SPARC IL1A EDNRA CKLF-CMTM1 XAGE3 ELN ADCY4 MYBL1 RAMP1 ASGR1 SVEP1 PRR4 PCDH15 ANK3 OVOL1 ZNF805 TMEFF1 IL31RA CD36 OLFML2B HLX CCL26 CLDN4 SLC39A2 TGM3 MSMB LPO FAM177B ESRRG USP6NL DKK3 PTX3 DIPK1A SRRM3 SH2D3C PDLIM2 ISLR C7orf57 SPP1 BMP1 RSPH4A NEXN IGFBP6 SORL1 TIMP2 DACT1 GJA4 ABRA SGPP2 PTGDR CDHR3 CMTM8 LAMA4 PSCA TFAP2C APELA DOK2 CD1C FAM170B SPAG17 KIAA1755 CMKLR1 LRP1 SCML4 CERKL ATP1A4 NFE2 SPINK13 MPIG6B RIMKLA SAXO2 NXPH3 SLC2A1 LHFPL6 C22orf15 CFAP144 CILP2 VGLL1 ARRDC5 GRID2IP GAL3ST4 COL5A3 FAM110D H3C12 AK7 KCND3 LCE3A TRPC7 GYPC DCN PLEKHH1 ENTPD1 TPD52 ZFP69B MAF HSD17B6 HOXA2 KRT40 GABRR1 SLC6A12 SULF2 GRIN3B FEZ1 GRAP DACT3 TTLL2 ESM1 ACSM6 H2AC15 FBN1 GRHL3 EOMES PECAM1 RDH12 SERPINI2 SCRG1 MS4A6A GGTA1 CYP1B1 PDPN PADI1 HSPB2 COX7A1 CLEC14A SACK1B SCNN1A LRRC10B CLEC10A NRXN3 ZBTB21 ZAR1L ASTL CNRIP1 COL28A1 CXCL5 SGCA ZNF888 ADAM12 IL16 ARHGAP40 CRISPLD2 FAM216B TGFB1I1 PDGFRB H3C13 COL10A1 ALOX12 HIGD1B MPEG1 RGS8 AGR3 IFITM5 NTM TTC29 PODNL1 ATP2B3 SYNPO TMC2 FAM167A RIBC1 MYOM2 HTRA1 IFI27L2 GBA3 STAB1 ADGRG7 PCDHGA8 NCOA2 SLC35D3 XKR9 EVA1B ZDHHC13 SCN4A NCEH1 LEKR1 TM4SF5 CCN6 COL1A2 DNAH6 CA8 LCNL1 ALPK2 CLDN9 KCNG3 SRPX2 CYS1 DNAJC6 MMP23B FAM47E ANTXR2 SDHAF3 HOXA5 NLRP1 ACSM5 PLPP1 KCNG2 CAVIN1 DUSP29 HOXA4 PTGIR LRRD1 MUC15 PLAG1 PTGIS TRIM36 HOOK1 KRT5 MYB WNT3A NEGR1 EPYC GMFG NCF4 TGFA A1CF TPM2 ANKRD63 SNURF ODAD1 CFAP95 ZNF66 S1PR4 TMEM61 TMEM232 CXCL1 INHBC ORM1 RAB33A ABCC11 SELENOM CALCA KRT83 PEG10 PHLDB1 NFASC HMX2 TAGLN LSP1 EMP3 FAM167B SFRP4 MAP3K9 PRPH2 KLRB1 LRRC15 MPZL2 LACTB2 SAMD15 PDGFRL LOC102723407 EBF3 TMC8 GIMAP4 RANBP3L LCK GIMAP8 OR2B2 FTCDNL1 NOX4 SMOC2 CFB ASGR2 DYDC2 KLF5 FAM117B NOVA2 GRAMD1C BARX1 ERV3-1 CIMIP2B SYNPO2 HOPX CFAP100 MCMDC2 TTC34 ITGAL SERPINF1 KISS1R EXTL1 FOXJ1 COX4I2 CXADR CACNA1C DCHS1 CFAP43 FBXL22 CLVS1 CD46 MS4A4A PTGDS NDN GMNC MMP2 SCN7A PPBP IL12A DIPK2B DTHD1 CAVIN3 ECSCR TSC22D3 CCL14 GJA5 EPCAM MUC5AC MLF1 CCDC185 SPEM2 TRIM55 SPINK9 MSC LGALS1 CNN1 ARSL TESPA1 CARMIL3 CEACAM21 IRAG1 ARHGAP31 CCSER1 TMPRSS2 CPNE5 CD248 ENPP4 SAMD11 RASAL3 RAD21L1 SLC15A2 DNAH7 TOGARAM2 KLHL34 ADAMTS10 BEST4 OSTN TSSK1B CELF4 PTGER3 MATN3 ACTL6A CKMT1A NUAK1 ECT2L TC2N FCN2 CHRD ILDR1 HK2 INHBA DBF4 PLA2G2A VAMP5 CHD7 IMPG1 SLC52A3 SULF1 SELP USP43 HEPH CPSF4L DDR2 FBXL14 PMAIP1 HSPA12B ASPN H4C9 MRC1 FETUB TNMD FMN1 CFAP77 BAHCC1 TPM1 CLIP3 RGPD4 TGFB3 SAG LRRN4CL VENTX N4BP2 COL14A1 CFAP65 TNFSF15 CES1 ZNF727 SLAMF6 DRC1 CIMIP6 EDAR CCDC187 ITGA5 RFTN1 RAB27B RCOR2 DSG4 MS4A2 BGN GNG8 MN1 LRRC43 IGFL2 TSKS ADH1B TMPRSS13 TRIM58 REM1 HAO2 CD1D HAAO COL16A1 UBXN10 OGN PTGES ACSBG2 OR2D2 PDK4 RASGRF2 CFAP221 MGAM UNC13C DCDC2B NEK10 ANKRD40CL SCN5A NRIP2 FGF1 GDF9 GATA4 CD3D CXCL8 DNAI1 COL6A2 PCDH20 CIMIP2C ADAMTSL4 LRRC14B ACVRL1 COL15A1 LAIR1 GGT5 LRRIQ3 GJB7 SOX18 SSTR2 MAN1C1 ZNF648 SPICE1 ZCCHC24 DGKK SFRP2 H4C16 ZAP70 PLIN1 CCL5 IL24 LRRIQ1 GAB3 ADAMTS16 ENKUR HSF2BP FHL3 CFD ACP4 OLFML1 INAFM1 OR52L1 NTN3 CILP GRK7 ACTN2 ARHGEF15 ARMC3 CLEC2B ANKUB1 TMIE SLC9C2 REL RARRES2 CCL22 PLPP7 SIT1 ZNF724 IZUMO2 MUC6 APLNR MAPK12 LYPLAL1 POU2F2 ID1 ADIPOQ MAK LRRN1 TPSB2 TNNI1 HAND2 RNF32 RNF224 TNFSF12 HHLA2 PLPP4 ARHGEF25 RBPMS2 TUBA4B FSIP2 PLIN4 PSTPIP1 BCL6B SLC22A13 OR51E2 LRTM2 UPK3A DNAAF1 ONECUT2 PPIL6 MAB21L4 MYL9 ADAMTSL2 PRR5-ARHGAP8 IHH CTAGE6 C1QTNF1 CT45A5 LUM RFLNA TPSAB1 COL2A1 LHFPL7 VWA2 LGALS7B LRAT EMILIN1 LPAR4 FLACC1 TSSK6 PELI1 DPEP2 FZD10 TEX9 TGM7 PALM ICAM2 LILRA4 PDGFRA LMNTD1 CCL21 NPNT SCARF2 TP63 TSPAN1 ODAM OLFML3 CD2 SLURP1 JPH2 GPR150 SAXO1 B3GNT4 CLMP TET3 CFAP210 GLT8D2 H2BC13 C5orf52 MACC1 RASGRP2 ACAP1 KRT4 TIMP4 GSN FGF5 APOL3 SEC14L3 CTSG SLC18A1 ATG9B EXPH5 OMD C5orf46 MMP28

Column: cm9-136-2974-s001.xlsx-工作表1-Table_S1_The_up_and_down-regulated_DEGs_of_GSE30587_datasets_logFC_1_P_Value_0_05
Caption: SUPPLEMENTARY MATERIAL
Genes (64): NNMT COL3A1 CDH11 PRRX1 FBN1 SPARC NEXN POSTN CHL1 SULT1C4 AEBP1 COL1A1 LOX MXRA5 IGH TMOD1 ACTA2 FABP4 EPYC CCN1 CALB2 ST6GALNAC2 S100A2 THBS1 KRT7 DCN COL12A1 FN1 BGN COL8A1 FGF7 SEMA3C ITGA11 THBS2 INHBA CNN2 ITGBL1 TAGLN SFRP4 LUM MOXD1 TIMP3 LGR4 SERPINE1 RARRES2 MMP2 C1S SULF1 FAP CCDC80 COL5A2 COL11A1 LGALS1 CTSK SERPINF1 ANXA1 THY1 TENM3 FBXO32 COL1A2 ADAM12 COL6A3 VCAN SFRP2
